Paper: PMC12027242
Gene lists read by software from the paper's tables and supplementary files (Rummagene). Names were converted to human gene symbols, whatever the organism studied; row order is not kept.

Column: ijms-26-03649.nxml-Table_1-Gene-1
Genes (10): C3 CPB2 F2 F2R F3 F7 PLAT PROC PROCR TFPI
